Paper: PMC7673386 (part 3 of 4)
Source: Rummagene, which extracts columns of genes from supplementary tables. Genes are given as human symbols even where the study used another organism, and not in the table's order.

Column: Table_3.xlsx-Supplementary_file_2_colondiffm-id
Caption: of these 10 datasets to identify the most significantly upregulated and downregulated genes ( **Supplementary file 1**)  Click here for additional data file
Genes (2069): SPMIP1, ENC1, MS4A1, PAX7, PIK3C2G, OTX1, LUZP2, KRT3, NR3C2, SERPINB3, HOXD1, SLC11A1, MROH2B, RPL22L1, KIAA0408, MROH9, WIF1, MMP28, KRT40, PLAC8, GREB1L, UPK1A, SLURP1, ABCB5, KHDRBS2, LGALS9C, SPAG17, PCP4L1, CNTN1, CFAP251, NEXMIF, PPEF1, HHLA2, SERPINA4, CYP2W1, CACNG4, SFRP1, MMP10, AKAP4, KLRG2, LRRC8E, GRIK5, CDH10, TAGLN, CA2, CCL8, CLCA4, VWA2, CACNG1, BCAS1, ENPP6, TLR10, ATAD3C, PDK4, KRT32, COXFA4L2, ANKS1B, PDE6A, COL9A3, P2RY4, GNAO1, ADAMTSL3, ZNF536, PTP4A3, CYP4Z1, H2AC14, HSD17B2, TINCR, CCL26, CLEC3A, CA10, CCL28, KRT75, NPC1L1, TMEM100, PDE2A, MYOCD, ADGRL3, PDZRN4, CPN1, SCG2, H2AC21, MEX3A, TSPEAR, PRSS22, PHLDA1, H1-4, DBNDD1, EGFL6, RIC3, FBXO40, IL17A, LPO, POU6F2, ASB2, KCNK2, TCEAL6, LIPF, MS4A2, AOC3, ANGPTL7, SUGCT, SFTA2, GRIA3, MDFI, KRT222, RGR, NEFL, AUNIP, PMEPA1, BLK, FGB, KCNV2, CCN6, H3C1, ACSM5, MYOT, FNDC11, SOX14, SLC38A5, RIPPLY3, SMPX, SMIM28, SAPCD2, H4C13, P2RX1, CNTNAP3, FCRL2, UROC1, SLC28A1, IL1R2, HPGDS, CLDN10, GZMB, ITIH6, PLAAT2, C1orf105, SLC38A3, PLCL2, HCRT, CLEC17A, KIF5A, ERVV-1, B4GALNT4, CCDC187, PRB1, ENPP7, EPHX4, WNT7B, NEFM, KRTAP5-4, FGF8, MPEG1, CXCR5, KRT6B, CTAG2, GJA3, TNFRSF12A, STAB2, CEND1, OR1J4, SH2D6, CDH16, FEV, NWD2, SMPDL3A, FGFR2, GCNT2, SPHKAP, PPP2R2B, AJUBA, PLCD1, TMEM196, MTHFD1L, OLR1, TMCC3, OR10A2, FOXR2, SERPINB7, IGFL3, SFTPC, FMN2, EDIL3, SEMA6D, KRT34, PLA2G2F, AGTR2, CCN5, BRINP3, GTF3A, SLC22A11, DSG3, MFAP5, RNF224, PRAME, PNPLA3, CYP3A4, NPIPA3, SLC4A4, LILRB5, HCN1, KISS1, CCDC78, GPAT3, CDKN2B, F2, SLC13A2, CSTL1, CALML5, ASPG, LYZL4, ATP6V0A4, INA, MYH2, GALR1, MUC19, TBR1, MT1F, SNTB1, CPA1, HMGCS2, SLC17A4, CIMAP2, TMPRSS11A, TUBB4A, PRR36, FCRLA, GRPR, COXFA4L3, CPO, GRIN2D, ATP1B2, OTX2, IL17C, KRT35, ABCC2, SLCO1B3-SLCO1B7, KIAA1549L, CPNE5, ABCB11, KCNA1, CYS1, AKR1C4, SCN4B, PHF24, ACAN, NSG2, VSIG1, HABP2, GNG8, VSNL1, PRELP, P2RY1, MSX2, TRIM71, NTN1, CNTN2, JCHAIN, PGR, PRKCG, HPGD, XKR7, PLCXD3, FAM135B, MYBPC3, SAA1, NKX6-3, TRIM40, NLGN1, EGR4, MAPT, UGT2A3, CHRND, ALKAL1, H3C7, CCBE1, GRP, GFRA2, PPP1R3C, CASQ2, DHRS2, CARD14, SYT4, MC3R, KRTAP5-1, ADRA1A, MFAP4, HRCT1, NTNG1, SPRR2A, ATP6V1C2, LILRA4, POU4F1, ESM1, NKX2-5, SLC15A1, CD300LD, NMB, SHISA3, TENT5B, TMEM40, CPEB1, CRACD, ALX1, FBXO2, PRSS48, KCNE2, BANF2, CPA4, PRH2, FAM180B, ORM2, NOS1, RSPO4, ABI3BP, KLK10, H2BC13, CAMKV, ATP2B4, TCF7, SBK2, BMP6, STC2, LY9, THBS2, TLL1, MMP8, CCDC190, TPH1, EPHA8, NPFFR1, ASPHD1, TMEM151B, UNCX, PLAU, CYP4F8, GPR143, CIMIP1, CWH43, STAP1, TMEM179, SNAP25, ASB18, EMILIN3, PLA2G2C, FABP2, LRP2, SLC35F1, SPTBN2, NKPD1, CCDC69, LRRC19, ASCL2, KRT80, DSCAML1, ONECUT2, KRT13, KRT31, RPH3A, CHGA, AICDA, SLC26A2, SAXO5, FXYD6, CNTFR, DPF3, OSR1, HOXC13, SCARA5, ARL4D, CCL14, ASTN1, SOHLH1, CLDN16, APLN, CNR1, CD177, ZNF460, PRSS1, CLPSL2, CHST5, SLC28A2, GRIA4, PPY, MUC5AC, CFAP157, ATP6V1B1, SLC60A1, IBSP, DMRT1, HTR1D, TKTL1, KRTAP3-2, ELANE, CST4, SNTG2, KRT6C, LEF1, LHX1, CLVS2, KISS1R, ZNF575, MAGEE2, ADAMDEC1, SLC13A3, ONECUT3, ALDH3B2, BEST3, CHRM4, TMIGD1, CLDN8, CDHR2, TTC16, KCNMA1, HOXC11, DMRTA1, BLACAT1, CES2, EPPIN, DACT3, CEP72, KIAA2012, HSPB6, TRIP13, ATP2B3, LCE1E, OGN, PRDM12, SLC37A2, LCN6, ANXA8, EN1, NECTIN4, H4C1, SALL3, ADCY2, HOXC12, TMCO2, DCSTAMP, ROBO2, BMP5, INS, LGALS7B, ARSH, CCDC150, SLC7A14, TG, BPIFB2, SLC7A11, SULT2A1, SERPINE1, EDAR, CHRNG, MT1E, MT4, PF4, NEK5, POU3F4, DCDC1, TCF21, GPRC6A, IFNE, APOC3, CXCL12, SIGLEC15, CXCL17, FOXL2NB, ABCG8, GPER1, GJC3, ANKRD33, JAG2, WSCD2, KCNS2, NEXN, ST8SIA3, C1QTNF7, HS6ST2, RELN, RERG, B3GNT6, FOLR1, ATP6V1G2, TBPL2, ARL14, PLAAT5, ASB5, TMEM213, FCRL4, AADAC, KLF4, MAGEA12, HBQ1, EDN2, UNC5A, MAP7D2, SPATA21, NBEA, CDH19, MCIDAS, KLK7, ADCYAP1R1, ZIC2, FUT9, POU5F2, JAM2, DLL3, SMIM36, PKP1, C7, OR1N2, NEBL, RGS16, SLC16A12, CPXM2, CT83, STC1, LRRC36, MAGEA11, GCM1, RHEX, COL7A1, LGR6, ZNF229, KRT17, DPEP3, INHBA, ADAM20, SPOCD1, HTR3C, ULBP2, TCF24, NTMT2, SGCA, H2BC7, PLET1, PAGE2, TNFSF9, CYP4X1, CIMIP2C, SIX4, CLEC10A, SLC17A1, KRT5, SYNGR1, CP, ABCA9, SMYD1, ADAMTS6, CYP27B1, MOBP, RSPO1, MAPK15, DHRS9, PDE7B, NAT8, MLXIPL, SLCO2A1, ENTPD3, TBX5, VENTX, CGA, TMEM74, CXCL5, KCTD8, CD79A, GNG7, ANXA10, SPRR2D, HEPHL1, CHRM2, GHR, CCDC83, GRK1, ELF5, CGB5, MUC15, LEMD1, SERPINB5, GPT, CRIPTO, CA7, GDPD5, XRCC2, ZIC5, GAP43, SIX1, RIMS4, CALML3, TMEM130, NAT16, CLDN23, GATA5, FOXD3, STMN2, AQP8, TCN1, MAGEC1, TAGLN3, LYPD3, MAGEA10, PTH1R, CADM3, TP53INP2, VSIG2, SYT10, FCRL1, H4C6, SVOPL, MUC6, EN2, RHBG, IRX5, SLC28A3, TH, OTOP3, CLDN2, PKIB, ANGPTL3, TM6SF2, SCGB2A1, LCN1, CTNND2, SAPCD1, MT1M, WSCD1, NUGGC, CMA1, AKR1C8, ANLN, SLC4A11, BIRC7, PHOX2A, MS4A8, PDZD4, NTF4, MIOX, PCSK2, ASB11, GSDMC, RIPPLY1, SERPINA10, OR5M11, PNCK, CCDC198, TMPRSS3, CST2, GRM8, REG3G, ANKRD1, RPL10L, UGT1A5, CHST4, CBARP, NNAT, RNF112, PRKCB, NLGN4X, SYNPR, MPPED1, SLC2A12, MAB21L1, BOLL, BMX, COX7B2, ZNF695, TCL1A, TTC29, ATP6V0D2, CCL21, PBX4, RBPMS2, DHRS7C, HBB, CARTPT, STOX2, MZB1, RXRG, PAPSS2, GBP7, SAA2-SAA4, MYC, SCGB3A2, FOXF2, ERICH2, FEZF2, SHH, SFRP5, CXCL3, ANO5, SBSN, CBX2, ZNF716, BEND5, DMBX1, GPR52, F7, XKRX, FGL2, MS4A12, C1QTNF8, STRIP2, UPK2, HSD11B2, NPTX1, SST, SEC14L5, MGAT4C, GCNT3, SLC2A2, MEGF11, SERPINB2, LONRF2, CHAT, UGT2B4, GFY, UCN2, CFAP45, SCN11A, S100A2, SIX3, H3C12, GNG4, CD209, PCDH10, COMP, TEX11, PTPRH, CLDN11, UGT1A8, LAIR2, SERPINB4, POPDC1, CRHBP, TAS2R3, GDPD3, COL6A5, LYVE1, WNT7A, FGFRL1, H2AC17, FLG2, SLC6A20, PRKG2, WFDC8, GPX3, ZNF280A, UHRF1, GABRD, NIBAN1, ACBD7, PAEP, SULT2B1, IL6R, CGREF1, CHRNA6, HAND2, FOXQ1, NEUROD4, DACH1, H2BC26, H2AC12, ACTL8, NHLH2, CNTN4, WFDC10B, HIF3A, CTHRC1, IGFL1, SDCBP2, ENTPD5, AZGP1, BEAN1, FGF19, TMPRSS5, SORCS1, IL40, MSX1, SEMA3E, ZNF728, ULBP3, POU3F2, AMBN, LGR5, AMELX, ULBP1, WDR97, S100A11, HBA2, HMGCLL1, SCNN1G, CSRP1, RNF183, CASQ1, FHL1, SCRG1, SERPINA9, CYP4B1, ENAM, HS3ST4, TRPC7, CNN1, FAM227A, IGSF11, DES, KCNH4, CELA2A, GSG1L, DSC3, VAX1, KRTAP13-2, C16orf89, ADAM12, GCG, SLC5A7, CEACAM20, ZDHHC22, FAP, DAO, CSAG1, ATRNL1, PTCHD1, ADH1B, PRDM13, AGT, KLK5, AQP2, CORO2B, IRX6, XIRP1, ATCAY, A2ML1, GTF2IRD1, S100A7, BFSP1, NAALADL1, NR5A2, SLIT3, NXF3, IL1A, TMEM35A, P2RX2, BEST2, DLX5, PDZK1, ERVMER34-1, ACADS, PADI2, TESC, ATP13A4, TMEM82, CLDN9, IZUMO1, LVRN, PGLYRP3, ADAMTSL1, H4C5, PENK, NPY, PANO1, F13A1, PCDH11X, RGMA, LRRN4, KIR2DL4, SRCIN1, PRELID3A, TIMP1, C5orf46, FOXL2, BOP1, GLYATL1, AMPD1, KRT38, NAAA, OTOP2, SLCO4C1, MAGEB2, SPARCL1, AMH, ALOXE3, MUSK, FAM181B, TLR3, STPG4, CALY, GSTA2, HTR2C, SP8, LDB3, ZNF676, TAS2R38, CYP2C18, ENHO, TSPYL6, COL11A1, UGT2B17, TMEM37, IFITM5, MATN3, FBXL22, KCNA5, GPR50, CREG2, SEZ6L, FOLR2, FOXD1, GPR119, MAP6, DSPP, SLC17A9, ADAM33, NEU4, TSPAN7, RNF225, MMP7, PPBP, H1-3, SLC4A10, GRHL1, HOMER1, CATSPERQ, GOLGA7B, VGLL1, SYT12, SOX1, LGALS2, FER1L6, FOSL1, EPGN, TAS2R50, SULT1C2, PIWIL1, BTN1A1, GPR12, RP1, CD79B, NGB, SI, B3GNT7, PRIMA1, CD300LG, TMOD1, ADAMTS12, NKX6-1, TYR, ORC6, LAMA1, KCNT1, KRT14, NRSN1, GRM4, SPTBN5, GSX1, UBE2C, CPM, HTR7, PKNOX2, SLC6A6, RDH5, VAT1L, WNT11, PNMT, LIN28B, GAST, LYNX1, NKD1, RHPN1, NXPE1, UNC93A, MAB21L2, TGIF2, MYOM3, CFL2, BRSK2, CPNE7, C20orf144, TRANK1, VGF, ISX, FRMPD2, CLEC2A, MMP11, CLEC9A, TMPRSS11E, EPHB3, PAX2, ISM2, SSTR2, PSG9, EFHC2, PYY, TAT, C14orf132, ZAN, LRRC9, H4C4, SYT9, BAAT, CA1, AXIN2, FLNA, H4C3, VIT, PDC, DCLK1, FBXO41, FAM107A, CNTN3, KLC3, GRIN2A, MAGEB6, KIF26B, CT45A1, KLB, PRSS56, LMTK3, KRT83, KRT9, CD200R1L, SYNPO2, POU5F1B, CASR, MAGEB17, SULT1A2, UGT1A9, RFX8, C11orf86, SPRR1A, FIBCD1, SLC7A5, RASL10B, DHRS11, MAGEC2, SPRR3, DNAI4, FLVCR2, SLC6A19, TACSTD2, PDX1, PDLIM3, CAND2, ENPEP, PCK1, EPOP, NPW, SGK1, WFDC10A, KRT37, AIRE, MAT1A, SRMS, CPED1, BHLHA9, DOK7, RP1L1, NAA11, CADPS, CEACAM1, DSCC1, ANPEP, TBX15, BPIFA1, SLC17A8, FAM25A, SRPX, MGAM, SYT8, RNF182, USP26, INHBB, FAM131C, ACTBL2, CYSRT1, MSLN, PRODH2, ARMC3, VXN, SYNM, H2BC3, CA9, LY6G6D, HAPLN1, RBFOX3, AADACL2, KCNN3, IQGAP3, SLC13A5, LGI1, RAET1L, STMN4, APOBEC3A, KCNA3, HS3ST6, MYH4, TRPM1, ITGBL1, PLAC9, ZNF835, PCDH11Y, SIM2, TRIM29, PIANP, DCT, APOA2, PALD1, ADRB3, FXYD5, NPY2R, MYOM1, HBE1, CELSR1, SERTM1, CLCA1, PBLD, EPYC, LCN10, HPSE2, LY6G6F, TRPM6, IGSF10, MYPN, SLC9A9, IRX2, ETV4, NANOS3, LCN12, H2BC10, TMEM59L, CCL19, LRP8, TCEAL2, CUX2, CELF4, CALCB, NUPR2, SLC5A11, ZNF750, PMAIP1, PRPH, ADIPOQ, LIMS2, BMP3, TACR1, ODAM, B3GALT1, CSF2, CALB2, HOXB8, COL4A6, SULT1B1, CXCL1, R3HDML, ANOS1, MROH6, ANKRD13B, CXCL8, UNC5C, EYA1, SPIB, FGF3, PNOC, GPR87, MLN, MAGEA6, MUCL3, PGLYRP4, WDR17, CCDC68, MORN5, PMP2, LMOD1, NFE2L3, SEMA3D, GABRP, PAPPA2, DLK1, CYP26A1, C1orf115, BCHE, GNG13, MYL9, HEPACAM2, TLX1, CLDN14, CREB3L3, PPP2R2C, SLC7A9, GATA4, IQCM, LY6G6C, FRRS1L, H3C11, BMAL2, CSAG3, ABCA6, ACKR2, LHX3, MAOB, ITPRID1, KY, ZBTB16, ABCA12, RBM20, GBX2, PHOX2B, H2AC4, PIRT, FLNC, FOXG1, REP15, CA5A, CLDN1, ACTG2, KLK15, MMP20, MS4A15, CGB7, UNC5D, TAS2R43, S100P, SLC10A2, APOA4, UGT1A10, REG3A, KLHL35, LMX1A, TMIGD3, MMP1, RAMACL, XKR4, PTGS1, EVA1A, DNAJB5, LDHD, LRRC3B, NKX2-3, TMEM236, DPT, TRARG1, GABRA3, DMP1, KRT24, PGC, NR5A1, ACTL6B, ACKR1, MMP13, FCGBP, REEP2, NT5DC4, FGA, PLD5, CNGB1, SOX21, GABRE, FEZF1, GPR22, SNAP91, IGF2BP3, FADS6, PGM5, ARHGAP20, CMTM5, SH3TC2, AFP, SLCO1B1, ASCL5, RUNDC3B, CD163L1, SALL4, ANGPTL5, SMOX, UCN, NMUR2, SLC17A7, NECAB1, APCDD1, HPN, LDLRAD3, MSRB3, FGF20, SLC22A3, NOX4, CA12, CIDEC, PKMYT1, CDHR5, GSTM5, GFRA3, PGGHG, MEP1A, SLC23A1, CLEC4M, IGFBP6, MYBPHL, MSH5, ALDOB, KREMEN2, SULT1A1, MASP1, MMP3, NODAL, RERGL, UGT2B15, MEP1B, HLF, UGT1A3, GDF15, VTCN1, OXTR, BEX1, MYH11, CFAP92, ASXL3, ARHGEF25, DCAF4L2, OR2T10, HTR4, LGALS14, PLN, CRP, ANGPTL1, CYBRD1, TUBAL3, HSD3B2, TAS2R13, TAFA4, PSORS1C2, DPP6, KRT1, ATP11A, CLDN6, TMEM220, KRTAP3-3, KRT20, MRLN, PTF1A, P2RY12, SLC26A9, EDN3, RASGEF1C, GPIHBP1, TENT5C, SP6, H2AC16, GNGT1, PLPP4, ST6GALNAC6, SLC35D3, G6PC1, ANKUB1, PPM1H, PNLIP, GAS2, ZPBP, MAGEA1, KCNG3, HAND1, DNASE1L3, ABCC8, RNF152, ZMAT4, PLA2G5, RALYL, PAX9, SLC52A1, SLC9A3, SMKR1, MADCAM1, CALB1, CUBN, BGN, GJB4, TRHDE, KRT16, TAS2R30, RASSF10, TSPAN1, KCNK3, CDC25B, TNXB, SCN9A, GUCA2A, DDIAS, RNFT2, HOGA1, TMEM171, ATG9B, LIN28A, SHISA2, BBOX1, FAM151A, ACSL6, SLC9A2, IL17F, OLFM3, IL23A, TTLL9, CCDC152, AHSG, AQP7, ADGRB3, FGFBP2, CDH3, TACR2, TMEM253, C19orf81, NCR2, CAVIN2, ECRG4, CHL1, PRSS51, SLITRK2, DLX4, TNS4, PADI3, STRIT1, S100G, CXCL6, LCN15, SETBP1, CNGA3, P2RY14, CACNG8, SCGN, SHISAL1, DMRTA2, PPP1R14A, SELENOP, HBZ, SCUBE2, SLCO4A1, SEMG2, TRIM9, POPDC2, AKR1B10, ADAMTS20, SHBG, CBLN2, ARID3A, FGF21, SGCG, ABCA8, CITED1, ARHGAP44, SPRR2E, PPP1R17, WNT8B, EREG, UCHL1, CHRNA3, SYNC, DISP2, RIIAD1, CLCNKB, SERPIND1, C9orf50, COL19A1, TGM6, SSX1, NRG3, GALP, GPM6A, KRT84, ZC3HAV1L, GJB5, PSAT1, TMEM74B, HMCN2, SAA4, KLK12, ZNF479, PCSK5, GSDMA, NTS, CRNN, ZBTB7C, DNAH12, SP5, VWC2, TCHH, RASD2, TEAD4, MEIOSIN, USP2, GLYATL2, PPP1R1A, LRAT, TNFRSF17, IZUMO2, PAGE1, KCNB1, INHA, GALNT15, PTGDR2, SH2D5, SCRT2, PDE9A, LY6G6F-LY6G6D, PLA2G3, LHX5, MUC7, DLX3, SCN7A, SIGLEC8, RHCG, TMPRSS15, FXYD4, GJB7, METTL24, LRCH2, CAPN14, AQP6, PEG3, PLAC1, CDKN2A, GPR15, VEGFD, EPHA7, SLC6A3, NRXN1, DMRT3, COL10A1, NOTUM, TLX3, TMEM270, GUCA2B, HILPDA, SCG3, MT2A, FCER2, H1-5, ANKRD36C, NXPE4, CLEC4G, COL1A1, BAALC, KCNMB1, SPP1, CNR2, PCSK9, EPB41L3, H3C13, GLS2, CKMT2, DPEP1, AKAP6, GRIN2B, MAGEB5, FCER1A, CALCA, TRIM72, CCL13, DNAH14, MUCL1, CHODL, MT1X, DDN, OR51B5, FGF23, UNC5CL, BTBD16, SLC22A12, SIGLEC6, MAMDC2, VSTM2A, SLC51A, E2F1, MCEMP1, CCR2, NLRP7, CA4, XAGE2, CASP5, ARHGAP40, CADM2, NAP1L2, NEUROG2, OR1J1, SHROOM4, IL36RN, CELA3B, SSTR5, HYDIN, C9orf57, MB, SIX2, CSAG2, THRB, RELL2, AHCYL2, TNFRSF13B, EPHA6, ADTRP, VPREB3, STRA6, IGFL2, DNASE1L2, SMTNL2, GSTA1, TMEM255A, UGP2, SCD, DAND5, CRYAB, PRSS2, SLCO1A2, CST5, ADAMTS2, SCIN, NPTX2, C8orf74, HTR3A, SLC39A10, STON1-GTF2A1L, SCN3A, MAGEA4, C20orf204, HSPB8, SLC14A2, SPOCK3, IGFL4, RGS21, CALHM3, SLC22A31, TCP11, SPRR1B, KLK8, H2BC17, HSPB7, ELAVL3, PTPRZ1, SHISAL2B, KCNH8, CTSG, LYPD8, SPINT4, ADHFE1, ZNF385B, DLX6, ENTREP1, GDNF, HES7, INSL4, CLU, CES3, GCNT4, TMEM132A, NEB, KIF1A, LY6D, KRT74, NACAD, SYNDIG1L, SLC26A3, ANKRD18B, ASB9, SEMA6A, SPRR2G, PYGM, PRR7, TRPC5, IL36B, DAPL1, UGT1A1, PRB2, STUM, OBP2A, LCN2, TRPV3, TRIM54, AFF3, IVL, NR1H4, CAP2, NACA2, NRG2, NXPH4, MAGEA3, TBX4, ABCG5, CHRDL1, AGXT2, KRT6A, PRR9, CR2, CBY2, MYT1L, GFRA1, GLYATL3, MT1H, HGFAC, CRCT1, CYP2D6, B3GALT5, FOXI3, ENTPD8, CHP2, SP9, NEGR1, SMC1B, BPIFB1, C2CD4B, LRRC43, TM4SF19, TPM2, KCNK9, TMEFF2, MUC16, MYBL2, TNS1, C1QTNF9, PLIN4, MMP27, SLC18A3, ADH1C, KCTD16, LARGE2, CNPY1, AVPR1B, SLC25A34, DNER, ITLN1, PYDC1, WNT3, MS4A10, DDX53, TNNT2, CD160, JPH2, PTK7, SALL2, KRT7, PCOLCE2, CHAD, CCNO, DSG1, PI16, DUSP26, DNAH5, RAD51AP2, BEST4, CCNP, ZG16, EML1, NKX2-8, SCN2B, SAGE1, CDH7, RGS20, ACP7, GLP2R, PAX3, TREH, HEPACAM, TMT1A, SACK1A, PRSS41, C6orf15, PNMA5, DNAH2, KRT23, IQANK1, BTNL8, PRSS33, SERPINA7, GPR3, RNF150, CPNE8, TMEM72, HTR3E, HRK, SORCS3, LRRN2, CCN4, ABCG2, CCL23, UGT1A4, PALM3, DKK1, CEACAM7, GNG3, LZTS3, PADI1, CST6, SPATA12, ARPP21, SH2D7, CXCL11, H2AC7, RND2, SLC51B, GRIK3, IRX3, SFRP4, PLK5, FDCSP, SLC30A10, H2BC6, DUSP9, STK31, TTLL6, ERVV-2, LMO3, CCR8, RNF43, CA6, CILP2, CFAP47, PKHD1L1, AREG, NOVA1, PSD, SLC30A8, PSAPL1, EYA2, IFNK, LGALS7, DKK4, TNNT3, PABPC1L, APOB, KCNA10, NCAM1, SLAMF9, SLC13A1, TCEAL7, DSG4, BHMT2, TPSG1, TFF2, PROX1, REN, RECQL4, CLEC3B, H2BC18, CT45A10, TP73, GFI1B, SPIN2A, CELSR3, GPR142, SPEG, TBX20, PPP1R12B, CHST9, TCEAL5, HCAR1, ZNF556, MYLK, IL11, SLC2A4, MAS1L, CD22, IRF4, XDH, BRCA2, FAM163B, TGFBI, MT1G, SLC16A9, CYP19A1, MSMB, CEL, LPAR1, JPH4, PTN, CILP, NXPH1, CSF3, HCAR3, FOXP2, ERFE, BEND4, SEMG1, SLCO1B3, LOC102723475, NAP1L3, FMO1, REG4, LHFPL7, PBOV1, DCAF12L2, XPNPEP2, SSTR3, AARD, SLC27A6, ASB4, SEMA3G, FABP1, CD36, GRHL3, PROKR1, SLITRK3, GOLGA6L2, MAPK4, CBLIF, GABRA4, SMCO2, ROPN1, MYEOV, NPAS4, CLIC5, MRGPRE, CTNNA3, MUC21, DUSP15, S100B, KLK6, CCDC148, CER1, FZD10, SLC5A12, RAD54B, GDPD2, AMER2, FAM9A, RPTN, CLDN18, NPSR1, HAGHL, TAS2R46, HSF4, KRT4, MYOC, SFTPB, TFR2, AQP5, IGF2, CHI3L1, EPHA5, IRAG2, SCUBE1, KRTAP3-1, CST1, RYR3, C10orf105, ADCY5, KCNJ13, PAH, WNT3A, C2CD4A, ADH1A, C14orf180, RGS9, CEMIP, FILIP1, IL36G, NRAP, GJB6, FJX1, MAL, RGS13, ATP1A2, AKAP19, SPRR2F, RDH16, SLC8A2, NMU, GABRB1, RAB36, SKA3, DIRAS2, WNT2, GALNT16, ADGRG4, BMP7, CFD, GPR88, APOA1, ELAVL4, KIF5C, MMRN1, MAGEA9B, TNNI3, CLEC5A, TNNT1, TEX19, RNF113B, KIAA1549, WDR72, MYO18B, PLP1, MOGAT2, SPINK2, FXYD1, TMPRSS11D, KRTAP1-1, IGF2BP1, TREM1, SPDYC, GLDN, ASPA, MALL, APELA, MACC1, OMD, SAA2, DUSP4, EVX1, FRMPD4, MRGPRF, ERP27, ITM2A, ORM1, ANK2, EPHX3, LIFR, MYADML2, SHOC1, SPZ1, TRIB3, CDC20B, SLC38A8, SEC14L4, NKD2, SECTM1, B4GALNT2, H4C2, TMPRSS13, GCSAML, H2AC20, BTNL3, WT1, OBP2B, ASGR1, SCNN1B, AGTR1, KRT78, SPACA3, PRLHR, PHLPP2, FANCB, TFAP2A, ALPI, SLC6A14, GREM2, SIGLEC11, MFAP2, VIP, NKX2-1, H2BC14, CXCL2, F5, RSPO2, MET, DRD5, GABRG2, ITM2C, GAD1, SERPINB13, GPM6B, C8orf88, SRPX2, PERM1, KRTAP4-6, IGFBP1, EVX2, LCE3D, PRB4, DRD2, POTEF, FUT1, KLK11, CORIN, INSL5, PLEKHN1, PCSK1
